Gene lists read by software from the paper's tables and supplementary files (Rummagene). Names were converted to human gene symbols, whatever the organism studied; row order is not kept.

Genes (6): IL10, IL1B, IL6, IL5, IL2, IL4
Column: fneur-12-625017.nxml--MSD_cytokines_tested
Caption: out of 10 cytokines showed concentrations within the anticipated dynamic range for both samples (**Table 5**)  The linearity of dilution assessment and detection ranges of cytokines in 1:2 diluted test samples using the MSD assay kitIFN-γIL-10IL-12p70IL-1IL-2IL-4IL-5IL-6KC/GROTNFα

Paper: PMC8312573
